Gene lists read by software from the paper's tables and supplementary files (Rummagene). Names were converted to human gene symbols, whatever the organism studied; row order is not kept.

Genes (7): BDNF, IL10, IL15, IL6, IL7, LIF, VEGFA
Column: main.nxml--Myokine
Caption: loss [79]; (iii) improved levels of anti-inflammatory myokines by the working skeletal muscle (see **Table 4**)  – Example of myokines regulated by exercise in humansIL-6IL-7IL-8IL-10IL-15BDNFIrisinLIFIGF-1VEGF

Paper: PMC7188661
